Paper: PMC11153834
Gene lists read by software from the paper's tables and supplementary files (Rummagene). Names were converted to human gene symbols, whatever the organism studied; row order is not kept.

Column: goae057.nxml-Table_1-Unnamed_1
Genes (19): ACP3 ARHGEF5 ARNT ATF6B BTNL2 C4B CTBP1 EGF FKBPL FNDC10 HLA-DPA1 HLA-DPB1 HLA-DRB5 IFFO1 IFT57 LTB4R MRPL40 NOTCH4 OBSCN

Column: goae057.nxml-Table_2-Gene_symbol
Genes (83): ACP3 AGPAT1 ARHGEF17 ARHGEF5 ARNT ATF6B ATP6V1G2 BTNL2 C1QC C4B CAT CCDC38 CCDC62 CFB CIAO2B CSRNP2 CTBP1 CYP21A2 DDR1 DEFA4 DUSP3 EGF EGFL8 EPX FAM86B2 FKBPL FNDC10 GP1BA GRB10 GRID2IP GRPEL1 H3-5 HABP2 HCAR2 HLA-DPA1 HLA-DPB1 HLA-DQA1 HLA-DRA HLA-DRB1 HLA-DRB5 HPCAL4 HSPA5 IFFO1 IFT57 ITGAD KLHL12 KRT24 LTB4R LTBP3 MICB MPHOSPH10 MRPL40 MRPS18B NFKBIL1 NOTCH4 NR3C1 NUAK2 OBSCN PBX2 PCDHB1 PHYH PKD1L3 PMAIP1 POLRMT PRMT7 PRRT2 RABEPK RABL2A RXRG SH3YL1 SHROOM3 SIM1 SLC25A39 SNX27 SOCS6 STXBP4 TFCP2 UGT2B17 UNG VTI1A WFDC13 XAB2 ZNRD2

Column: goae057_supplementary_data.xlsx-Supplementary_Table_1-Unnamed_1
Genes (891): A1BG AARS1 ABCB6 ABTB2 ACACB ACAD9 ACOT12 ACOX1 ACP3 ACTG2 ACTR3B ACTR8 ACY3 ADA ADAM33 ADAMTSL5 ADCY4 ADD1 ADH1B ADH1C ADNP ADRA2A ADRB2 AGA AGER AGPAT1 AHRR AKAP7 AKAP8L ALDH2 ALDH8A1 ALG10 ALLC ALPK2 ALPK3 AMDHD1 ANKK1 ANKLE2 ANKRD50 ANKRD52 ANKRD61 ANKS1A ANO6 ANTKMT AP4E1 APLP1 APMAP APOE AQP11 AQP9 ARHGAP32 ARHGAP42 ARHGEF5 ARID4B ARPC3 ARSA ASH2L ASPHD1 ATF6B ATP2A1 ATP6V0B ATP6V1C1 ATP6V1C2 ATP6V1E1 ATP6V1E2 ATP6V1G2 B3GNT3 BAG3 BAIAP2L2 BAK1 BBS1 BBS7 BCAP29 BCL10 BEAN1 BEND7 BIRC3 BORCS5 BRD2 BST1 BTBD10 C12orf60 C14orf180 C15orf62 C19orf12 C1GALT1 C1QTNF4 C1orf52 C21orf91 C2orf66 C5orf63 C8orf48 CABCOCO1 CACUL1 CALD1 CALML4 CAMK1G CAPN11 CAPN12 CAPN7 CAPS2 CARNMT1 CAT CAVIN4 CBLL1 CBX4 CCDC144A CCDC146 CCDC150 CCDC163 CCDC24 CCDC50 CCDC62 CCDC78 CCDC92 CCL24 CCZ1 CD109 CD1D CD200 CD33 CD44 CD58 CDC14A CDKL3 CELF1 CEMIP2 CERS1 CES5A CFAP20 CFAP210 CFD CFI CGGBP1 CH25H CHCHD1 CHCHD5 CHD4 CHMP4B CHTOP CIAO2B CIRSR CKLF CLCNKA CLEC4D CLP1 CLSTN1 CMTM1 CMTM2 CNKSR1 CNPY2 CNTROB COG7 COG8 COL11A2 COL1A2 COMMD10 COQ10A COX7A2 CPNE6 CPNE8 CPQ CPSF7 CRADD CREB3L2 CRIP3 CRTAC1 CS CSGALNACT1 CSNK2B CTBP1 CTHRC1 CTTN CUEDC1 CYP4A11 CYP4A22 CYP51A1 DAAM2 DACT3 DBF4 DBNDD2 DCUN1D3 DDAH2 DDX28 DEF6 DENND4C DERL1 DFFB DGCR6 DGKQ DHRS1 DHRS4 DHRS7 DIDO1 DISP1 DKK3 DMTN DNAH14 DNAJA1 DNPEP DNTTIP1 DOC2A DPYS DRAM2 DSG2 DTD1 DTNB DUSP2 DUSP23 DUSP3 DXO DYNC1LI2 E2F4 EAPP EBF4 EBLN2 EBPL ECH1 ECM1 EFCAB14 EGLN1 EGR2 EIF1B EIF2AK1 EIF3I EIF3L EIF4A2 EIF4G2 ELMOD1 ELOC EMC4 ENPP7 EOMES EPB41L3 EPB41L4B EPS15 EPS8L2 EPSTI1 ERCC8 ESPN ESS2 ETNK1 ETV7 EVL EXOC1 EXOC3L1 EXOSC6 EXOSC9 EXTL3 F10 F12 FAAP20 FADS1 FAM110D FAM32A FAM43B FAM89B FANCE FASTK FBXO10 FBXO27 FBXO48 FCRL3 FDX1 FIGNL2 FIP1L1 FKBP7 FLACC1 FLNC FLRT1 FLT3 FMO3 FNBP4 FOLR3 FOSB FOXN2 FOXRED2 FPR2 FRA10AC1 FRAS1 FRAT1 FRMD1 FXYD6 GALNS GAS2 GAS6 GCFC2 GCKR GCN1 GEMIN2 GEN1 GGNBP2 GGPS1 GHRHR GID8 GLDN GLIPR1L2 GLRB GMEB1 GMIP GMPPA GNL3 GNS GOLGA1 GOLGA8A GPAT2 GPR176 GPX7 GRAMD1C GRIN2D GRIN3B GRN GRPEL1 GSDMD GSR GSTA1 GSTA2 GTF2B GUK1 GYPA H1-10 H2BC26 H3-3A H6PD HAGHL HAL HCAR2 HCAR3 HCST HEXA HFE HIP1 HIRIP3 HLA-DOB HLA-DQA1 HLA-DQA2 HLA-DRA HLA-DRB5 HMGXB3 HPS4 HROB HS2ST1 HSD17B8 HSF2BP HSPA5 HYOU1 IDNK IFI30 IFIT3 IFT57 IGFBP6 IL15RA IL17RA IL23A IL4R IMPACT INAFM2 INKA2 INO80E INPP1 INTS1 IP6K3 IQCB1 IQCE IRF2BP1 IRF7 ITFG1 ITGAD ITGB7 JRKL KATNAL1 KCNA3 KCNMB3 KCTD13 KDM3B KDM4B KHDRBS3 KLHL12 KLHL23 KLHL30 KLRC4 KLRG1 KRT222 KRT23 L3MBTL2 LAYN LDB1 LDHAL6B LGI1 LIN7A LLGL1 LPA LPAR2 LRIG1 LRIT3 LRRC40 LRRC7 LRRFIP1 LSM5 LSM8 LSS LTA LTA4H LTB4R2 LTBP3 LY6G5C LY75 LYL1 M6PR MADD MAEA MAFK MAP10 MAP1LC3A MAP2K1 MAP3K3 MAP3K7 MAP3K9 MAP9 MAPK12 MAPK7 MAPKAPK2 MAT2B MBOAT1 MBTPS1 MCEE MDN1 ME1 MEI1 MEI4 MEIG1 METTL22 METTL2B MGAM2 MGST2 MICALL2 MINK1 MISFA MKS1 MKX MLST8 MMACHC MMP3 MNT MON2 MPHOSPH10 MPPE1 MR1 MRE11 MRO MRPL1 MRPL16 MRPL2 MRPL40 MRPL9 MRPS21 MSANTD1 MT1E MT1G MT1X MTCH2 MTFR1 MTPAP MTRES1 MTREX MTX2 MYH14 MYH9 MYL9 MYO6 MYOCD MYRF MYRFL NADK2 NAGLU NAGPA NARS2 NAT1 NBPF1 NCBP2AS2 NCOA6 NDUFA10 NDUFA11 NDUFV1 NECAB3 NECTIN1 NEK1 NELFB NELFE NEO1 NETO2 NFKBID NHERF1 NIPBL NIPSNAP1 NIT2 NKG7 NOD1 NOL12 NOP10 NOP9 NOS1AP NOSIP NOTCH4 NPIPB2 NPTN NPY1R NR2E3 NSD1 NT5DC1 NT5DC3 NT5E NTRK2 NUAK2 NUCLEOLIN NUDT19 NUP93 NUTM2B OBSL1 OCEL1 OGFRL1 ORC4 OSTM1 OXNAD1 PABPN1L PAICS PAPSS2 PARP4 PARVA PATJ PCDHB16 PCDHB7 PCDHB9 PCDHGA3 PCDHGC5 PCNX1 PDCD6 PDZK1IP1 PEAK1 PEAK3 PELI1 PEMT PES1 PEX3 PFN1 PHACTR2 PHGDH PHOSPHO2 PIGH PIGR PIGZ PKD1L3 PLA2G12A PLA2G15 PLA2R1 PLAGL1 PLCB2 PLCG1 PLEKHA1 PLEKHA6 PLPP1 PLRG1 PODXL2 POLA2 POLD4 POLR1B POLR3D POLRMT POU2AF3 PPARG PPHLN1 PPIE PPIG PPIL1 PPL PPM1F PPM1L PPP1CB PPP2CA PPP2R3A PPP3CC PPP4R2 PPP6C PPT2 PRDX2 PRELID1 PRKAR2B PRMT3 PRMT7 PROCR PROK2 PRR18 PRRT1 PRRT2 PRSS3 PRSS35 PSMB1 PSMC3 PSMD4 PTAR1 PTBP2 PTGIS PTH2R PYGM QPCTL RAB24 RAB5B RAB5C RABL2A RAD1 RAD21 RAD51 RALGAPA1 RAP1GAP2 RASAL1 RASL10B RBBP5 RBM11 RBM19 RBP4 RELA RFC1 RFPL1 RFX7 RGMB RHBG RHOQ RIOK3 RIPK3 RITA1 RNF138 RNF157 RNF183 RNF185 RNF187 RNF212 RNF224 RNF5 RNH1 RPL10A RPL22 RPL28 RPS5 RPS6KL1 RRAGD RRAS2 RSL1D1 RTF1 RTN1 RXRG S100A3 S100A4 SAC3D1 SAMD9L SAP18 SCAI SCAMP4 SCFD2 SCRN3 SEC23B SECISBP2L SEL1L3 SEMA3D SEMA6C SEMA7A SERPINB6 SERPINB8 SERPINF2 SERPINI1 SETMAR SF3B3 SFXN5 SGCA SGIP1 SGMS1 SH3GL1 SH3YL1 SHE SHMT2 SHOC2 SIAE SIRT4 SKP1 SLC13A5 SLC16A14 SLC17A5 SLC25A11 SLC25A19 SLC25A2 SLC26A2 SLC35B1 SLC35B4 SLC35G1 SLC37A3 SLC39A11 SLC39A13 SLC39A5 SLC6A19 SLC7A11 SLC7A6 SLITRK3 SMAD1 SMAD9 SMARCC2 SMARCE1 SMC2 SMCHD1 SMCR8 SMIM17 SMIM20 SMIM35 SMTNL1 SNRPB2 SNX25 SNX27 SOCS2 SOCS6 SOWAHC SPAG7 SPATA31H1 SPATA7 SPIB SPPL2A SRPK1 SRPK2 SRPRB SSB ST13 ST3GAL2 ST6GAL2 STAR STAT2 STAU1 STEAP1 STRADA STX17 SULF1 SULT1C4 SYCE2 SYK TAF13 TAF8 TAGAP TARS2 TAS2R4 TAS2R5 TAX1BP3 TBC1D10C TBC1D23 TBX6 TCERG1 TCF7L2 TCP10L TDRP TEDC2 TEK TEX29 TFAM TFAP4 TFB1M TGFB1I1 TGM1 THAP2 THAP7 TIAL1 TIGAR TIGD3 TIGD5 TIGD6 TK2 TLDC2 TLN2 TM9SF1 TMBIM1 TMBIM4 TMED10 TMEM141 TMEM150C TMEM221 TMEM234 TMEM270 TMEM39B TMEM70 TMEM91 TMT1A TMUB1 TNFAIP2 TNFSF4 TNXB TOMM20 TOMM70 TOP3A TOX3 TP53TG5 TP63 TPD52 TPK1 TPRG1 TPRKB TPSG1 TRAF4 TRAPPC2L TRAPPC9 TREH TRIM36 TRIM37 TRIM44 TRIM6 TRMT11 TSLIG3A TSPAN3 TTC4 TTC8 TXLNA UAP1 UBA52 UBD UBE2B UBQLN1 UBXN11 UGT1A6 UGT2B17 ULK3 ULK4 URM1 UTP3 UTP6 UTRN UVSSA UXS1 VAMP4 VARS2 VEZT VMAC VTI1A WBP2NL WDR25 WDR73 WDR90 WFDC2 WIPI1 WT1 YPEL3 YTHDF1 YTHDF2 YWHAB ZBTB11 ZBTB17 ZBTB49 ZC3H6 ZC3HC1 ZCRB1 ZDHHC13 ZDHHC21 ZFAND5 ZFC3H1 ZKSCAN2 ZMYM6 ZNF101 ZNF184 ZNF195 ZNF260 ZNF420 ZNF468 ZNF471 ZNF493 ZNF506 ZNF563 ZNF568 ZNF571 ZNF586 ZNF589 ZNF624 ZNF638 ZNF644 ZNF69 ZNF691 ZNF724 ZNF732 ZNF736 ZNF76 ZNF805 ZNF814 ZNF846 ZNF853 ZNF93 ZNHIT6 ZSCAN12 ZSCAN30 ZSWIM1 ZSWIM8

Column: goae057_supplementary_data.xlsx-Supplementary_Table_2-Unnamed_1
Genes (1629): A1BG A1CF A4GALT ABCA3 ABCC10 ABHD10 ABHD15 ABHD16A ACACB ACIN1 ACOT7 ACP3 ACR ACRBP ACSS3 ACTG1 ACTG2 ACTR8 ADA ADAM11 ADAM33 ADAMTS18 ADAMTS8 ADAMTSL4 ADAR ADAT1 ADCY10 ADCY3 ADCY4 ADD1 ADGRD1 ADGRD2 ADHFE1 ADI1 ADISSP ADM5 ADRA1A AGAP3 AGPAT1 AGR2 AGRP AIFM3 AIMP1 AJAP1 AK4 AKAIN1 AKAP13 AKAP19 AKAP6 AKAP9 AKNAD1 ALDH2 ALDH3A1 ALDH3B2 ALDOA ALK ALLC ALOXE3 ALPG AMDHD1 AMFR AMY1A AMY2B ANGPTL5 ANKRD26 ANKRD30A ANKRD36B ANKRD52 ANKRD61 ANKS1A ANO1 ANO5 ANO6 ANP32A ANP32D ANXA6 AP1M1 AP2B1 AP4B1 AP5B1 AP5S1 APLF APOF APOL5 APP AQP9 ARF1 ARFRP1 ARHGAP19 ARHGAP32 ARHGAP42 ARHGEF17 ARHGEF37 ARHGEF5 ARL11 ARNT ARPC5L ART4 AS3MT ASAP2 ASH2L ASNS ASPHD1 ATF6B ATG2B ATP1A1 ATP2A1 ATP6V0A4 ATP6V0B ATP6V1E2 ATP6V1G2 ATPSCKMT ATRIP ATXN2 ATXN7L3B AVL9 AVPR1A AXIN1 B3GLCT B4GALNT3 BAK1 BBS2 BBS7 BBX BCKDHA BCL2L13 BCL7A BCL7B BDP1 BEND4 BET1L BHMT2 BIN2 BIRC5 BLOC1S4 BLOC1S5 BMAL1 BMI1 BMP8B BOLA3 BRAT1 BRIP1 BRIX1 BTBD7 BTNL2 C10orf143 C10orf53 C12orf60 C14orf119 C17orf107 C17orf75 C19orf38 C19orf81 C1GALT1C1L C1QC C1QTNF4 C1QTNF7 C1orf35 C1orf50 C1orf54 C2 C20orf141 C22orf39 C2CD4A C3orf52 C4B C5 C5orf63 C7orf25 C8orf48 CA6 CAAP1 CABCOCO1 CABP5 CABP7 CACNA1H CACNG3 CACUL1 CADM1 CADPS CALCA CALCOCO1 CALCR CALM1 CALN1 CALR CAMK2G CAPN7 CAPRIN2 CARNMT1 CASD1 CAST CAT CATSPERH CAVIN4 CBLB CCDC144A CCDC15 CCDC150 CCDC163 CCDC177 CCDC28A CCDC38 CCDC47 CCDC50 CCDC60 CCDC62 CCDC73 CCDC78 CCDC86 CCDC9 CCDC91 CCHCR1 CCK CCL21 CCL24 CCNI CCZ1B CD300E CD4 CD44 CD52 CD8A CD8B CD93 CDC25B CDC42EP1 CDCA2 CDH11 CDKL3 CDKN1A CDS1 CDSN CDT1 CDV3 CEBPE CELF1 CENPO CEP112 CEP15 CEP250 CEP85 CES2 CES4A CFAP20 CFAP36 CFAP61 CFAP65 CFAP97 CFAP97D1 CFB CGGBP1 CH25H CHCHD1 CHCHD5 CHD9 CHI3L1 CHID1 CHKB CHMP4A CHMP4B CHODL CHRM1 CHRNA1 CIAO2B CIB3 CIMAP1A CIMAP2 CIPC CKLF CLASRP CLCF1 CLCN3 CLCN7 CLCNKA CLCNKB CLDN20 CLEC18C CLEC20A CLEC4E CLIC5 CLSTN1 CLTC CLVS2 CMAS CMTM1 CMTM2 CMTM4 CNKSR1 CNOT3 CNOT6L CNPY2 CNTN5 CNTNAP5 CNTROB COBLL1 COCH COIL COL11A1 COL11A2 COL19A1 COL9A1 COLGALT1 COMMD4 COMMD8 COPS2 COQ10A COQ2 COQ4 COX8C CPAMD8 CPEB2 CPNE8 CPQ CPSF7 CPT1C CRAMP1 CREB3L2 CREM CRX CRYBG2 CS CSF1 CSMD3 CSN3 CSNK1G3 CSNK2B CSRNP2 CSTA CTBP1 CTR9 CTSL CTTN CUL2 CUL4A CUTA CUX2 CUZD1 CWC22 CWC27 CXCL13 CXCL16 CYB561 CYB5B CYB5D1 CYGB CYP11B1 CYP21A2 CYP26B1 CYP4X1 CYP51A1 CYREN CYYR1 DAAM2 DACT3 DAD1 DAPP1 DAW1 DBI DCAF13 DCAKD DCD DCDC2 DCN DDA1 DDAH1 DDC DDHD1 DDIT4 DDO DDOST DDR1 DDX17 DDX25 DDX28 DDX39B DDX42 DDX6 DEF6 DEFA3 DEFA4 DEFA6 DEGS1 DENND11 DENND2A DENR DERL1 DERL3 DGKD DHRS1 DHRS4 DHX30 DIABLO DIRAS2 DISP2 DKK3 DLGAP4 DLL3 DLX2 DMXL1 DNAH14 DNAH17 DNAH5 DNAH8 DNAJC21 DNAJC25 DNER DOC2A DPH2 DPH3 DPYS DRD2 DSG2 DSG3 DTD1 DTNB DTWD1 DUSP2 DUSP3 DYNC1H1 DYNC1LI2 DYNLRB2 DYNLT2B DYSF E2F7 E2F8 EDN2 EDRF1 EEF2 EFS EGF EGFL8 EHMT2 EID2 EIF2AK1 EIF3I EIF3L ELL2 ELMO3 ELOC EMP3 EMSY ENDOU ENG ENKUR ENO3 ENPP7 EP400 EPB41L4A EPM2A EPN3 EPS15 EPX ERN2 ERO1A ERVMER34-1 ESPN ESS2 ETF1 ETFBKMT ETNK1 ETV2 ETV6 ETV7 EVC EWSR1 EXOC3L1 EXOC6B EXOSC6 EXTL3 EZH2 F12 F5 FADS2 FAM107B FAM110D FAM131C FAM149A FAM180B FAM186B FAM187B FAM220A FAM227B FAM43A FAM47E FAM81A FAM81B FAM86B2 FAM89B FASTK FAT2 FBXL7 FBXO10 FBXO28 FBXW4 FCRL3 FDCSP FDX2 FEN1 FER1L5 FER1L6 FFAR3 FKBPL FLRT1 FLT3 FMN1 FMO4 FNDC10 FNDC3B FNDC4 FNDC7 FOXE3 FOXJ1 FOXO3 FOXQ1 FPR1 FPR3 FRAS1 FREM3 FRG2C FSHR FSIP2 FSTL5 FUCA2 FUT2 FXYD4 FXYD5 FXYD7 FYCO1 G6PC2 G6PC3 GABBR1 GABPB1 GABRB2 GALK1 GALK2 GALNT4 GALR1 GAPT GAR1 GARIN1A GARIN1B GBP1 GBP6 GCKR GCM1 GDPD3 GGNBP2 GHRHR GHRL GLIPR1L2 GLIS1 GLRA3 GLT1D1 GLYATL1B GMEB1 GMIP GMNC GNAZ GNLY GNS GOLGA2 GP1BA GPAM GPHRA GPM6A GPN1 GPR155 GPR162 GPR26 GPR4 GPRC5A GPSM3 GPX2 GRAMD1B GRAMD1C GRAMD4 GRB10 GREB1 GRHL2 GRID2IP GRIK4 GRK2 GRK3 GRN GSC2 GSDMD GSTA1 GSTA2 GSTA5 GSX2 GTF2B GTF2H4 GUCY1A1 GUCY1A2 GUK1 GYPA GYPB GYPE H2BC26 H3-5 H3-7 HABP2 HABP4 HADHA HAL HBD HCAR3 HCST HDAC9 HDHD3 HEBP1 HECTD4 HELT HEMK1 HES2 HEXA HFM1 HIBCH HIC1 HIF1A HINT3 HIP1 HIPK2 HIRIP3 HJURP HK1 HLA-A HLA-B HLA-C HLA-DOA HLA-DOB HLA-DPA1 HLA-DPB1 HLA-DQA1 HLA-DQA2 HLA-DQB1 HLA-DQB2 HLA-DRA HLA-DRB1 HLA-DRB5 HLA-E HLA-F HLA-G HMG20A HMGA1 HMGA2 HMGCS1 HNRNPF HOXB13 HP HPCAL4 HPR HPS6 HRC HRH4 HS2ST1 HSD17B11 HSD17B13 HSD17B3 HSP90AA1 HSPA1A HSPA5 HSPB7 HTR1F HYKK ICAM1 ID1 IDNK IFFO1 IFI30 IFNA1 IFNA8 IFNE IFNGR1 IFNL1 IFT57 IGFBP6 IL10 IL10RA IL12B IL21R IL23A IL36B IL37 IL40 IL7R IMPACT IMPDH1 INAFM2 INHBB INHBE INIP INO80E INPP1 INPP5D INSC INSIG2 INTS1 IP6K3 IPO4 IQCC IQUB IRAK4 IRF2BP1 IRF3 IRX6 ITGA1 ITGB1 ITIH2 IZUMO1R JCAD JMJD4 JRKL KANK2 KATNAL1 KATNBL1 KBTBD11 KBTBD4 KCNA5 KCNB1 KCNB2 KCNG2 KCNJ3 KCNJ5 KCNK10 KCNMB2 KCNMB3 KCNS3 KCTD10 KCTD12 KCTD13 KHDRBS3 KIF20A KIF27 KIF4B KIFAP3 KIT KLF5 KLF9 KLHDC10 KLHDC7A KLHDC8A KLHL12 KLHL27 KLHL38 KLK13 KLRC4 KLRD1 KPNA6 KRT222 KRT24 KRT32 KRT83 KRTAP13-2 LAMA3 LAMB1 LAMB3 LAYN LBP LCLAT1 LDHAL6B LETMD1 LHFPL6 LHX2 LILRB5 LIMD2 LIME1 LIMK2 LIN7A LINGO1 LINGO2 LINGO4 LMNB2 LOXL1 LPA LPAR2 LPCAT1 LPIN3 LRFN5 LRGUK LRIG2 LRP12 LRRC36 LRRC4B LRRCC1 LRRD1 LRRTM3 LSM5 LSM7 LTA4H LTB LTB4R LTB4R2 LTBP3 LY6G5B LY6G6C LY6G6D LY6G6F LY96 LYAR LYL1 LYPD1 LYPLAL1 LYSET LZTR1 MADCAM1 MADD MAEA MAFK MAGI2 MANBA MAP3K1 MAP3K3 MAP3K8 MAP4K2 MAP9 MAPK11 MAPK3 MAPK7 MARVELD3 MAS1 MAS1L MASP2 MAST1 MAST3 MAT2B MATCAP2 MBOAT7 MBTPS1 MC4R MCEMP1 MCM5 MED11 MEGF10 MEGF6 MEI1 MEI4 MEIG1 MEIOC METAP2 METTL21C METTL22 MFAP3L MIB2 MICA MICALL1 MICB MIER3 MINK1 MKS1 MLST8 MLXIPL MMACHC MMP20 MNT MOB3A MPP3 MR1 MRFAP1L1 MRLN MRO MROH2A MRPL11 MRPL2 MRPL32 MRPL33 MRPL40 MRPS18B MS4A12 MS4A8 MSR1 MT1E MT1G MT1HL1 MT1M MT1X MT4 MTBP MTCH2 MTERF1 MTFR1 MTHFD1L MTRES1 MTX2 MTX3 MUC5B MUCL3 MYBPC3 MYH9 MYL9 MYNN MYO19 MYO1H MYO3A MYOM1 MYRFL NABP2 NACC1 NADK2 NAE1 NARS1 NARS2 NAV1 NBPF14 NCKAP1L NCR3 NDST2 NDUFA10 NDUFAF1 NDUFS3 NECAB2 NECAB3 NECAP1 NECTIN1 NEFH NEIL3 NEK1 NELFE NES NETO2 NEU1 NEURL2 NEUROG3 NFATC2 NFKBIL1 NFYA NIBAN1 NIPBL NIPSNAP1 NIT2 NKX1-1 NOA1 NOL10 NOMO1 NOP9 NOS1 NOSIP NOSTRIN NOTCH4 NOTO NPAS2 NPAT NPC1 NPHS1 NPHS2 NPIPB11 NPIPB2 NPY1R NR3C1 NRDE2 NRG1 NSD1 NSUN6 NT5DC4 NTMT2 NTN4 NTN5 NUAK2 NUCB1 NUDT19 NUDT21 NUP160 NUP88 NXPE2 NXPE4 OAS2 OBSCN OCM ODAM OLAH OMP OPRM1 OR10G2 OR10J1 OR11A1 OR13C5 OR14J1 OR2G6 OR2H2 OR4N2 OR5AU1 OR6K3 OSBP OTUB2 OTUD7A OTX1 OVGP1 OXCT1 OXCT2 OXR1 P2RX6 P2RX7 P2RY1 P3H1 P4HA3 PABPC1 PAFAH2 PAIP2B PAK6 PAN2 PAPOLA PARM1 PARP4 PARP6 PARVA PATJ PBX2 PCDHA1 PCDHA13 PCDHA2 PCDHA9 PCDHB1 PCDHB12 PCDHB6 PCNX2 PDCD2 PDCD4 PDE4C PDE6H PDILT PDLIM3 PDP2 PDSS1 PDZD7 PEAK1 PEAK3 PELI1 PES1 PET100 PEX3 PFKFB2 PFKL PGBD1 PGF PHACTR2 PHC1 PHF13 PHGDH PHLDA2 PHOSPHO2 PHYH PI15 PIAS1 PIGT PIP5K1A PITPNM1 PKD1L3 PKD2L1 PKP2 PLA2G3 PLA2G6 PLCB2 PLCH1 PLCH2 PLCL2 PLCZ1 PLD6 PLEKHF1 PLEKHG5 PLEKHG6 PLRG1 PLTP PLXNA4 PMAIP1 PMF1 PMFBP1 PMP22 PNMA8B PNPLA3 PNPLA5 POC1B POC5 POFUT4 POGLUT1 POLD4 POLG POLR1B POLR2F POLR3GL POTED POU3F2 POU3F3 POU5F1 PPDPFL PPFIA1 PPFIA4 PPHLN1 PPIE PPM1F PPP1CB PPP1R14B PPP1R26 PPP2CA PPP2R3A PPP4C PPP4R2 PPP6C PPT2 PRAMEF2 PREX1 PRKAA1 PRMT7 PROK1 PROSER3 PRPF31 PRR11 PRRT1 PRSS21 PRSS37 PRSS58 PSEN2 PSMA2 PSMB1 PSMB10 PSMB7 PSMC3 PSMD4 PSORS1C1 PSORS1C2 PTBP2 PTGS2 PTH2R PTPN9 PTPRS PTRH2 PXT1 PYGM RAB15 RAB24 RAB26 RAB32 RAB3C RAB5C RABEPK RABGGTA RABIF RABL2A RACK1 RAD18 RAD21 RAD51D RALB RALGAPA1 RALGDS RANBP3L RAPH1 RAPSN RARB RASL10B RBAK RBBP5 RBM19 RBM39 RBM43 RBMXL1 RELT RESP18 REX1BD RFC1 RFPL1 RGPD1 RGR RGS7BP RGS9 RHOBTB1 RIC8A RIN3 RIPK3 RIPOR1 RIT2 RMI1 RNF130 RNF138 RNF167 RNF26 RNF4 RNF41 RNF5 RNF8 ROBO1 ROBO3 ROR2 RORB RP9 RPAIN RPH3A RPL22 RPL24 RPL26L1 RPL28 RPL35 RPL41 RPL9 RPS5 RPS6KA4 RRAS2 RRP36 RTBDN RTKN2 RTN4RL2 RUNDC3A RUNX2 RUSC2 RXRB RXRG RXYLT1 RYK S100A3 S1PR4 SALL1 SALL4 SAMD10 SAMD9L SAV1 SBK1 SBNO1 SC5D SCAI SCAMP1 SCD5 SCFD2 SCGB1D2 SCGB2A2 SCN10A SCNM1 SCRN1 SCRN3 SCUBE3 SCYL1 SDHA SEC61A2 SEL1L3 SELENOF SELPLG SEMA3E SEMA4C SEMA7A SERPINA6 SERPINB8 SERPINI1 SETD9 SEZ6L2 SFRP4 SFTA2 SFXN3 SGCD SH3BGRL3 SH3BP5 SHC4 SHISA6 SHPRH SHROOM3 SI SIGLEC1 SIK2 SIM1 SIRT4 SKA2 SKIC2 SKP1 SLC11A2 SLC12A5 SLC13A1 SLC13A5 SLC15A2 SLC16A1 SLC16A8 SLC16A9 SLC17A5 SLC17A9 SLC19A3 SLC1A7 SLC20A1 SLC22A17 SLC25A11 SLC25A2 SLC25A37 SLC25A39 SLC25A4 SLC25A46 SLC25A48 SLC26A7 SLC27A4 SLC27A6 SLC29A4 SLC35B4 SLC36A3 SLC37A2 SLC39A13 SLC39A5 SLC39A7 SLC44A4 SLC44A5 SLC5A12 SLC6A13 SLC6A3 SLC6A5 SLC6A7 SLC7A10 SLC7A11 SLC7A14 SLC7A6 SLC8A1 SLC9A5 SLCO1B1 SLFN14 SLITRK3 SMARCC1 SMARCC2 SMARCD2 SMARCE1 SMIM11 SMIM14 SMIM20 SMPD3 SMPDL3A SMR3A SMR3B SMTNL1 SNRNP40 SNRPB SNRPB2 SNW1 SNX14 SNX27 SNX29 SOAT2 SOCS6 SOWAHC SP8 SP9 SPATA3 SPATA31F1 SPATA31H1 SPATA33 SPATS1 SPC25 SPCS3 SPHK1 SPINK1 SPINT1 SPMIP2 SPOCK3 SPON1 SPON2 SPPL2A SPR SPRYD3 SPTAN1 SPTLC2 SRGAP2 SRMS SRPRB SRRD SRRM1 SSTR4 ST13 ST6GAL2 STAT1 STAT2 STK16 STK38 STPG2 STX17 STX7 STXBP4 SURF1 SYCN SYNPO SYNPR SYS1 SYT15 SYT7 TAAR2 TACR1 TADA2B TAF12 TAF13 TAF7 TAGAP TANGO6 TAOK2 TAS2R3 TAS2R4 TBC1D10C TBC1D23 TBC1D31 TBCA TBX1 TBX6 TCN2 TCP11 TEAD1 TEDC2 TEF TENT2 TERB1 TEX14 TEX9 TFAM TFAP2A TFAP4 TFCP2 TFF3 TGFBRAP1 TGM1 THADA THAP2 THAP7 THBS4 TIAL1 TIAM2 TIFAB TIGAR TIMP3 TK2 TKFC TLCD3B TLDC2 TLE2 TLE6 TLL2 TLR5 TM9SF1 TMC1 TMC3 TMED10 TMED4 TMEM135 TMEM147 TMEM185B TMEM198 TMEM208 TMEM219 TMEM234 TMEM235 TMEM236 TMEM240 TMEM244 TMEM259 TMEM269 TMEM270 TMEM39A TMEM39B TMEM63C TMEM68 TMEM91 TMOD4 TMPRSS11B TMPRSS4 TMPRSS6 TMT1A TMUB1 TNFAIP6 TNFRSF25 TNIP1 TNNC2 TNS2 TNXB TOMM70 TOR1AIP1 TOR1AIP2 TOR2A TP53TG5 TP63 TPRKB TPRX1 TPSAB1 TPSG1 TPST2 TPTE TRAFD1 TRAK1 TRAPPC5 TRIM11 TRIM25 TRIM36 TRIM38 TRIM4 TRIM42 TRIM46 TRIM49C TRIM52 TRIM8 TRMT11 TRMT6 TRPM4 TRPM8 TRRAP TSBP1 TSHZ3 TSPAN13 TSPAN3 TTC12 TTC33 TTC8 TTL TTLL8 TUBA8 TXNDC11 UBA52 UBAP1 UBB UBC UBD UBE2B UBQLN1 UBXN11 UCMA UGP2 UGT2A1 UGT2B17 ULK3 ULK4 UNC79 UNG USF2 USP17L2 USP17L7 UTP23 UTRN UVRAG VAPA VARS2 VAV3 VDAC2 VMP1 VNN1 VRK1 VSIG10 VSTM1 VTA1 VTI1A VTI1B VWA7 VWC2L WAPL WARS1 WASHC5 WBP2NL WDPCP WDR25 WDR73 WEE2 WFDC10B WFDC13 WFDC2 WFDC3 WHR1 WLS WNT3A WNT5A WNT9A WRAP53 WSCD1 XAB2 XKR3 YAF2 YAP1 YBX3 YOD1 YPEL3 YWHAB YWHAH ZACN ZAN ZBTB12 ZBTB7B ZC2HC1B ZC3H12A ZC3H3 ZCCHC17 ZCRB1 ZDHHC1 ZDHHC14 ZFAND2B ZFP69B ZFP90 ZG16B ZIC2 ZIC4 ZKSCAN2 ZKSCAN3 ZKSCAN8 ZMYND15 ZMYND8 ZNF184 ZNF22 ZNF24 ZNF254 ZNF280A ZNF281 ZNF311 ZNF335 ZNF341 ZNF365 ZNF396 ZNF397 ZNF433 ZNF440 ZNF460 ZNF487 ZNF493 ZNF512 ZNF536 ZNF558 ZNF589 ZNF608 ZNF624 ZNF681 ZNF683 ZNF687 ZNF691 ZNF699 ZNF76 ZNF766 ZNF785 ZNF83 ZNF90 ZNHIT3 ZNHIT6 ZNRD2 ZSCAN16 ZSCAN23 ZSCAN30 ZSWIM8 ZYG11A ZYG11B

Column: goae057_supplementary_data.xlsx-Supplementary_Table_3-Supplementary_Table_3_Overlapped_genes_selected_by_transcriptome-wide_association_study_TWAS_analysis
Genes (65): AGPAT1 ARHGEF17 ATP6V1G2 C1QC CAT CCDC38 CCDC62 CFB CIAO2B CSRNP2 CYP21A2 DDR1 DEFA4 DUSP3 EGFL8 EPX FAM86B2 GP1BA GRB10 GRID2IP GRPEL1 H3-5 HABP2 HCAR2 HLA-DQA1 HLA-DRA HLA-DRB1 HLA-DRB5 HPCAL4 HSPA5 ITGAD KLHL12 KRT24 LTBP3 MICB MPHOSPH10 MRPS18B NFKBIL1 NR3C1 NUAK2 PBX2 PCDHB1 PHYH PKD1L3 PMAIP1 POLRMT PRMT7 PRRT2 RABEPK RABL2A RXRG SH3YL1 SHROOM3 SIM1 SLC25A39 SNX27 SOCS6 STXBP4 TFCP2 UGT2B17 UNG VTI1A WFDC13 XAB2 ZNRD2
